Source: Rummagene, which extracts columns of genes from supplementary tables. Genes are given as human symbols even where the study used another organism, and not in the table's order.

Genes (21): DAPK3 MAP3K2 HK2 ENO1 RAB27B SOX8 GATA3 SMC1A HAS2 SLC7A11 WTAP HK1 FOXM1 CHST11 ARHGAP30 RXFP1 JUN STAT3 BTG2 SIRT1 RND3
Column: biomolecules-14-01319.nxml-Table_1-Gene_Name

Paper: PMC11506059
